Paper: PMC11549054
Gene lists read by software from the paper's tables and supplementary files (Rummagene). Names were converted to human gene symbols, whatever the organism studied; row order is not kept.

Column: 41588_2024_Article_1939.nxml-Table_2-Genea
Genes (8): APOC2, APOE, BIN1, COL4A1, GRN, LZTS1, PIK3R5, TMEM106B

Column: 41588_2024_Article_1939.nxml-Table_3-Locusa
Genes (17): ABCA7, BIN1, CR1, FERMT2, GRN, HLA-DQA1, IL34, INPP5D, MAPT, MME, PICALM, PLCG2, PTK2B, SNX1, SORL1, TMEM106B, TPCN1

Column: 41588_2024_1939_MOESM3_ESM.xlsx-Supplementary_Table_2-Unnamed_2
Genes (65): ABCA1, ABCA7, ABI3, ACE, ADAM10, ADAM17, ADAMTS1, ANK3, ANKH, APH1B, APP, BIN1, BLNK, CASS4, CD2AP, CLU, COX7C, CR1, CTSB, CTSH, DOC2A, ECHDC3, EPHA1, FERMT2, FOXF1, GRN, HS3ST5, ICA1, IDUA, IL34, INPP5D, JAZF1, KAT8, KLF16, LILRB2, MAF, MAPT, MME, MYO15A, NME8, PICALM, PLCG2, PLEKHA1, PRDM7, PRKD3, PTK2B, RASGEF1C, RBCK1, RHOH, SEC61G, SHARPIN, SIGLEC11, SLC2A4RG, SNX1, SORL1, SPPL2A, TMEM106B, TNIP1, TPCN1, TREM2, TSPAN14, TSPOAP1, UMAD1, WDR12, WDR81

Column: 41588_2024_1939_MOESM3_ESM.xlsx-Supplementary_Table_7-Unnamed_1
Genes (49): ABCC9, ABCG1, APOC1, APOE, APP, BIN1, C9orf72, CHMP2B, CLU, CNOT3, COL4A1, COL4A2, CTNNA3, DPP6, FER, FOXC1, FUS, GALNT7, GBA1, GRN, HLA-B, HLA-C, HLA-DQA2, HTRA1, JADE1, KCNMB2, LINGO1, MAPT, MTHFR, NOTCH3, NTNG1, OPTN, PITX2, PON1, PSEN1, PSEN2, SNCA, SORCS3, SQSTM1, TARDBP, TBK1, TGFB1, TMEM106B, TMEM175, TNF, TREX1, UBQLN1, UNC13A, VCP

Column: 41588_2024_1939_MOESM3_ESM.xlsx-Supplementary_Table_8-Unnamed_1
Genes (36): ABCC9, API5, APOE, ATF7IP, BCAM, BCO1, BHLHE41, BIN1, CASS4, FAXC, FOXF1, GPC5, GRM8, GRN, HLA-C, HMOX1, HSD17B12, HSPB8, INSC, KIF11, LHX1, MAPT, MCPH1, NCKAP5, PICALM, PTK2B, PTPRD, RIN3, SLC13A5, SPAG9, SPMIP7, SPRY1, TMCO5A, TMEM106B, TMEM132C, USP45
